Paper: PMC8698915
Source: Rummagene, which extracts columns of genes from supplementary tables. Genes are given as human symbols even where the study used another organism, and not in the table's order.

Column: biology-10-01296.nxml--Gene_Name
Caption: patients from healthy subjects with a sensitivity of 100% and a specificity of 95% (**Table 2**)  Results of individual biomarker power discrimination obtained with Naïve Bayes algorithm in the classification of POAG, PEXG and control serum samples with newly recruited patients (n = 53). Reprinted from Gonzalez-Iglesias et al. 2014 [51]. No changes were made. This work is open access. The Copyright is available online: http://creativecommons.org/licenses/by/4.0/ (accessed on 7 December 2021)CA aAPOA4C3TFVTNTTRSERPINA1FBLN1APOA1FCN3CFHITIH4APOL1ALBSERPINC1IGHG2C4AAPCS
Genes (16): SERPINC1, ALB, APOA1, ITIH4, C4A, VTN, FBLN1, SERPINA1, C3, TTR, APOL1, CFH, FCN3, APOA4, APCS, TF
